Paper: PMC11597245
Gene lists read by software from the paper's tables and supplementary files (Rummagene). Names were converted to human gene symbols, whatever the organism studied; row order is not kept.

Column: nutrients-16-03882.nxml-Table_1-Gene_Names
Genes (6): GAPDH, MMP13, MMP3, MMP1, COL2A1, IL6
